Paper: PMC11496693
Gene lists read by software from the paper's tables and supplementary files (Rummagene). Names were converted to human gene symbols, whatever the organism studied; row order is not kept.

Column: 41598_2024_Article_76010.nxml-Table_3-Fun
Genes (10): F5, F8, F7, F2, F9, ATP5PF, F10, F3, F12, F11
